Paper: PMC13634175
Source: Rummagene, which extracts columns of genes from supplementary tables. Genes are given as human symbols even where the study used another organism, and not in the table's order.

Column: MCO2-7-e70998-s001.pdf-1-ABL1
Genes (40): CRKL, CDKN2C, CUL3, CD79A, FAT4, CCND2, GLI3, EP300, CSNK1A1, FLT3, AMER1, CARD11, BLM, GRIN2A, EZH2, FANCD2, CDK12, FGFR4, CDKN1A, BRCA2, COL1A1, EPHB1, INPP4B, CHD4, DOT1L, DAXX, AKT1, IDH2, GATA2, ARAF, ERCC1, FGF4, JAK3, BAP1, ASXL1, BCL6, HNF1A, FUBP1, AXIN1, FANCM

Column: MCO2-7-e70998-s001.pdf-1-ABL2
Genes (40): CDKN1B, JUN, EPHA3, CTCF, BRD4, FGFR1, ERBB2, H3-3A, BARD1, CCND3, DDR2, GATA3, DPYD, AKT2, CEBPA, CDK4, FBXW7, CRLF2, CXCR4, HRAS, APC, FAM135B, FH, FUS, CD79B, ATM, ERRFI1, FLT4, FAS, CASP8, FANCE, AXIN2, CHEK1, CRBN, BCOR, IGF1R, BMPR1A, ITK, GNA11, ARID1A

Column: MCO2-7-e70998-s001.pdf-1-ACVR1B
Genes (40): HDAC9, CDKN2A, BCORL1, CDC73, APOBEC3B, ATR, EGF, CCNE1, FGFR2, FLCN, GATA4, IKZF1, ESR1, FGF19, FANCA, BRIP1, JAK1, CBL, FYN, GNAQ, HSP90AA1, CFTR, ARID1B, FAT1, BCL2, BRAF, AKT3, EPHA5, CDK6, FANCG, CYLD, CTNNA1, ERBB3, AXL, DICER1, CHEK2, CREB3L1, CSF1R, KDM5A, FOXL2

Column: MCO2-7-e70998-s001.pdf-1-ACVR2A
Genes (40): ALK, FLT1, B2M, CSK, FOXP1, FAT3, BCR, KDM5C, CAMTA1, GNAS, ETV6, CHD2, ERBB4, JAK2, CIC, ARID2, CTNNB1, CDH1, GLI1, IDH1, FANCC, AR, CDKN2B, GATA1, EGFR, FGFR3, ATRX, CCND1, CREBBP, CDK8, EPHA7, IL7R, FANCL, CD274, BCL2L11, HGF, CYP2D6, DNMT3A, FGF3, BRCA1

Column: MCO2-7-e70998-s001.pdf-2-KDM6A
Genes (42): POLD1, SMO, NTRK2, RARA, SDHC, WT1, MAP3K13, VEGFA, PREX2, NOTCH1, TET2, TSC1, PDCD1, NCOA2, NF2, NRG3, MAP2K1, SMAD3, PRKN, MED12, MLH1, TCF7L2, RET, SF3B1, MSH6, KMT2A, PARP1, TOP1, LMO1, SOX2, ROCK1, SSX1, MYCL, PIK3CA, RAD50, RUNX1, PTEN, RAD51D, NPM1, SPOP, PIK3R1, STK11

Column: MCO2-7-e70998-s001.pdf-2-KDR
Genes (42): ROCK2, SUFU, PIK3R2, RB1, MAP2K2, SIK1, MEN1, NFE2L2, XPO1, PRKACA, MPL, KMT2C, NSD1, RUNX1T1, POLE, NCOR1, PRSS1, MTOR, LRP1, MYCN, NR4A3, NTRK3, SNCAIP, TSC2, PDCD1LG2, MCL1, TFE3, SOX9, PIK3CB, NOTCH2, RAD51, VHL, TENT5C, PARP4, SDHD, PTPN11, SPTA1, RAD54L, SMAD4, TOP2A, STAG2, RHOA

Column: MCO2-7-e70998-s001.pdf-2-KEAP1
Genes (42): TP53, SDHA, SPEN, MDM2, NUP93, NFIB, MRE11, SMARCA4, NRAS, QKI, NSD2, SYK, PAX5, TSHR, RBM10, SETBP1, PRKCI, NOTCH3, MYD88, RAF1, PPP2R1A, RICTOR, NEK11, TERT, MUTYH, MAP2K4, PMS2, KMT2D, XRCC2, SRC, PDGFRA, MET, PIK3CD, RAD51B, ROS1, PRSS8, TGFBR1, WEE1, SND1, STAT3, LRP1B, SLIT2

Column: MCO2-7-e70998-s001.pdf-2-KIT
Genes (42): NFKBIA, TET1, SMAD2, STAT4, NRG1, SETD2, MDM4, PTCH1, RANBP2, PALB2, MYC, KRAS, TP63, NF1, NTRK1, POLB, SMARCB1, MGMT, TBX3, WEE2, XRCC3, TGFBR2, SPINK1, RAD51C, U2AF1, RNF43, SRSF2, SDHB, PIK3CG, PDGFRB, RECQL, SOCS1, MSH2, NBN, PRDM1, RAC1, MAP3K1, LZTR1, PRKDC, NOTCH4, PBRM1, RPTOR
